Source: Rummagene, which extracts columns of genes from supplementary tables. Genes are given as human symbols even where the study used another organism, and not in the table's order.

Genes (30): ACY3 ADAM28 ADORA3 ALOX5AP C1QB C3 CD33 CD84 CIITA CPED1 CSF2RA DHRS9 FCER1G FYB1 GPR34 HPGDS IGSF6 LAPTM5 LY86 P2RY13 RASAL3 SASH3 SELPLG SPN SUCNR1 SUSD3 SYK TBXAS1 TLR7 TREM2
Column: fimmu-10-01170.nxml--Gene_symbol
Caption: inflammatory pathways, but are not known to be associated with neurodegenerative diseases (35). In **Table 3**  Protein function, cellular location, and disease associations for microglial genesADAM28CD33CD84FYBFCER1GGPR34RASAL3SASH3ADORA3ACY3ALOX5APCPED1CIITACSF2RAC1QBC3DHRS9HPGDSIGSF6LY86LAPTM5P2RY13SELPLGSPNSYKSUCNR1SUSD3TBXAS1TLR7TREM2

Paper: PMC6557985
